Paper: PMC11674037
Source: Rummagene, which extracts columns of genes from supplementary tables. Genes are given as human symbols even where the study used another organism, and not in the table's order.

Column: cancers-16-04178.nxml-Table_1-Fatty_Acids
Genes (19): LPAR3, PPARGC1A, HCAR2, LPAR6, HCAR1, FFAR3, LPAR5, LPAR2, HCAR3, LPAR4, FFAR4, PPARA, PPARD, LPAR1, FFAR2, PPARG, FFAR1, PPARGC1B, GPR84

Column: cancers-16-04178.nxml-Table_1-Indole_Derivatives
Genes (18): HTR2A, HTR6, HTR1B, HTR3A, HTR7, GPR35, HTR3C, HTR1D, AHR, AHRR, HTR1F, HTR4, HTR1A, HTR3B, HTR2C, HTR5A, HTR2B, HTR1E

Column: cancers-16-04178.nxml-Table_1-Nucleotides
Genes (16): P2RY8, P2RY10, P2RY14, P2RY12, ADORA2A, P2RY6, P2RX1, ADORA1, P2RY4, P2RY1, P2RY2, ADORA3, P2RY13, P2RX7, P2RX4, P2RY11

Column: cancers-16-04178.nxml-Table_1-Bile_Acids
Genes (13): CHRM2, GABRB2, NR1I2, CHRM1, NR1H4, GABRG2, CHRM5, GABRA1, CHRM4, VDR, GPBAR1, CHRM3, NR1I3

Column: cancers-16-04178.nxml-Table_1-Catecholamines
Genes (13): ADRA2C, DRD2, ADRA1D, ADRB1, DRD1, DRD4, ADRA1A, ADRA2A, ADRA1B, ADRB2, DRD3, ADRB3, ADRA2B

Column: cancers-16-04178.nxml-Table_1-Acyl-Ethanolamides
Genes (10): TRPV4, TRPV1, CNR2, GPR55, GPR119, CNR1, TRPA1, TRPM8, TRPV3, TRPV2

Column: cancers-16-04178.nxml-Table_1-Retinoids
Genes (6): RARA, RARG, RXRG, RXRB, RARB, RXRA

Column: cancers-16-04178.nxml-Table_1-Sphingolipids
Genes (5): S1PR1, S1PR5, S1PR2, S1PR3, S1PR4
